Gene lists read by software from the paper's tables and supplementary files (Rummagene). Names were converted to human gene symbols, whatever the organism studied; row order is not kept.

Genes (28): APOL6 ASGR2 CD226 CD68 CELF2 CLDN23 DHX58 ECHDC2 ELOVL3 FCN1 GIMAP1 GRIN3A HSD11B2 HVCN1 IGSF6 KLHL34 LRRC25 MYO1F PGLYRP2 RAB32 RAB37 SH2D1B SIGLEC9 TLR8 TNFSF12 TNFSF13B TUBB ZC3H12C
Column: Table1.XLSX-S2_Table-Unnamed_28
Caption: Click here for additional data file

Genes (37): ACP2 ACP5 APOC1 AQP9 BST1 C1R C1S CAPG CCRL2 CR1 CSTA CTSS DRAM1 EFEMP1 FPR3 HS3ST2 IFI30 IL18 LGALS1 LILRB5 MARCO MGMT MMP19 MS4A14 NR1H3 PLAU PPARG RAB42 RNF144B SIGLEC8 SLAMF8 SMPDL3A SQOR TCN2 TGFBI TNFAIP2 ZNF683
Column: Table1.XLSX-S2_Table-Unnamed_29
Caption: Click here for additional data file

Genes (11): C16orf54 CARMIL3 EGR2 FOXH1 ODAPH PLSCR1 SLC16A4 SLC38A6 SOAT1 TBC1D9 TCIM
Column: Table1.XLSX-S2_Table-Unnamed_30
Caption: Click here for additional data file

Genes (12): APOBEC3B CCL18 CSF2RB CXCR3 DUSP9 GFI1 ICAM1 IL18RAP IL4I1 SELE SLAMF7 SLC9A2
Column: Table1.XLSX-S2_Table-Unnamed_31
Caption: Click here for additional data file

Genes (36): BCHE CDH2 DNM3 DOCK3 EDIL3 FAM131B FAM50B FBXO32 FCGBP FGF13 GABRB1 GPRC5B HOXB4 HOXB7 JAM3 LIMCH1 LMTK1 MAPK10 METRN MYLK NFASC OMD P2RY12 PLEKHB1 PREX2 PRICKLE2 PRSS16 PRSS21 RASGRF2 RND2 ROM1 RPS6KA2 SLC22A17 SSPN TNIK XKRX
Column: Table1.XLSX-S2_Table-Unnamed_32
Caption: Click here for additional data file

Genes (25): ANO5 CRMP1 CSPG5 DUSP26 DYNC1I1 FLRT1 GASK1A LRRTM2 MAEL MAP6 MAPT MORN5 NCAM2 NPAS3 NRXN2 NTRK2 OGDHL OR2L13 PTPRD SEMA3B SLITRK2 SYT2 TAGLN3 TMEM121B ZFHX4
Column: Table1.XLSX-S2_Table-Unnamed_33
Caption: Click here for additional data file

Genes (44): ALPK2 ANXA3 AZGP1 BMPR1B BRSK2 CAMK1D CAMP CAPS2 CCR4 CDKL2 CLDN9 CNTD1 CRH CTXN1 DBNDD1 DISP2 ERBB4 FZD10 GPR137C GPR162 HIGD1B IL40 JPH1 KCNK1 KIAA0408 LMO3 LONRF2 MAGI1 MYRIP NLRP7 OSBPL6 PCDH19 PCYT1B PODXL2 PPP1R9A RASL10B SLC17A6 SPATA4 SPTBN2 SRSF12 TAFA2 WDR17 WIPF3 ZNF239
Column: Table1.XLSX-S2_Table-Unnamed_34
Caption: Click here for additional data file

Genes (30): AMOT BBOX1 CARTPT CLEC3B CTNND2 CYP46A1 DCHS2 DMC1 ERC2 FGFR3 GPC5 HEY2 IL17D KLHL13 LRCH2 LRRC2 MGST1 NEBL NME5 NTRK3 PAX6 PCDHB10 PCDHB14 PCDHB5 RNF180 SAMD12 SOX9 STEAP2 ZFP2 ZNF423
Column: Table1.XLSX-S2_Table-Unnamed_35
Caption: Click here for additional data file

Genes (29): ACADL ADAMTS8 ADCY8 ANKRD45 BEST3 CSDC2 DIPK1C EDA2R EXTL1 GALNT13 GALR1 GDNF GPR37L1 GRIK4 HSPB6 KCNJ16 LY6H NLGN1 NPAS1 NUP62CL PCSK1N PPP1R3C RPE65 SCN1A SHISA6 SHISA9 SLC30A10 SLC6A9 SUSD5
Column: Table1.XLSX-S2_Table-Unnamed_36
Caption: Click here for additional data file

Genes (9): ACE2 APC2 ARHGAP36 CDH20 CRB2 JPH2 MYBPH NLRP2 SLC28A1
Column: Table1.XLSX-S2_Table-Unnamed_37
Caption: Click here for additional data file

Genes (45): ADRA2C ASCL1 ASPDH ATCAY ATP13A4 CABCOCO1 CABP7 CHAD CIMAP1D CIMIP6 CITED4 COL20A1 CRHR2 EFHC2 EHF ERP27 FEZF2 HMX1 HPR KBTBD12 LAD1 LHFPL3 MAGEE2 MAPK8IP1 MCOLN3 MYH7 NDST3 NR0B1 PPP1R14C RGS20 RGS22 RLBP1 RSPO3 SGCZ SLC35F3 SLC6A11 SLITRK3 SMYD1 SPNS3 SYN3 TMEM132B TMEM179 TMEM59L TNR VSX1
Column: Table1.XLSX-S2_Table-Unnamed_38
Caption: Click here for additional data file

Genes (37): ATP6V1G2 BEND6 CALN1 CNIH2 DCLK2 DDX25 EGF EGFL6 EPHX4 ESAM FAM47E FGFBP3 GALNT9 HS3ST3B1 IGSF21 KLHDC8A KLK1 LRRN1 LTB MAP2 MID1 MYL3 NAALADL1 NHS PDE2A PEG3 PKIA REEP1 REEP2 RUNDC3A SCAMP5 TMEM35A TNFSF11 TPRG1 TRPC1 WDR35 ZIC3
Column: Table1.XLSX-S2_Table-Unnamed_39
Caption: Click here for additional data file

Genes (19): AIRE BPIFB2 CNTFR CNTN6 FREM3 GABRQ GUCY1A2 INSYN2A KCNIP1 LRRC4 LRRTM1 LRRTM4 LUZP2 PCDHGA9 PRKG2 SHC3 SOX6 SPINK5 VWC2
Column: Table1.XLSX-S2_Table-Unnamed_40
Caption: Click here for additional data file

Genes (10): ADCYAP1R1 C5orf46 CYP4F3 FCER1A FOXJ1 PACRG PLCD3 PPP1R1B PRR15 SULT1C4
Column: Table1.XLSX-S2_Table-Unnamed_41
Caption: Click here for additional data file

Genes (15): ANO2 C9orf50 CCDC158 CHST5 CLEC12B CMYA5 DSCAM DSG1 GABRA3 LRRN2 PCDHGB7 PGR SLC17A8 SLC7A10 SOX21
Column: Table1.XLSX-S2_Table-Unnamed_42
Caption: Click here for additional data file

Genes (34): ANGPT4 CAP2 CLGN CPA5 CSRNP3 DOK6 FBLN5 FBN3 GAD1 GALNT17 GLRB GRB14 HPSE2 HUNK IGFBPL1 LRRIQ1 MAOA MPPED2 NOTUM PLCB1 PLCB4 PPFIA3 RNF182 RPRM SEMA5B SH2D4A SRRM3 ST6GAL2 TMEM132D TRHDE VENTX WNT7B ZDHHC15 ZSCAN1
Column: Table1.XLSX-S2_Table-Unnamed_43
Caption: Click here for additional data file

Genes (17): ADRA1A ALDH1L1 C4BPA C6orf118 C7 CA8 CACNA1B DOC2B GRIA1 ITIH2 METTL27 NMNAT2 POU3F4 PPP4R4 SEZ6 SLC3A1 VPS37D
Column: Table1.XLSX-S2_Table-Unnamed_44
Caption: Click here for additional data file

Genes (11): ANKFN1 DCC EPHB1 FSTL4 LHFPL4 RHBDL3 SLC5A12 STXBP5L SYT3 TES THSD7B
Column: Table1.XLSX-S2_Table-Unnamed_45
Caption: Click here for additional data file

Genes (28): ABAT ACOX2 ALDH3A1 CBR1 CD9 CDK5R1 CRB3 FAM167A GMPR H4C13 INPP1 ITGA6 KCNJ2 MMP8 NDN NDRG4 NTNG2 P2RX7 PLLP PRKACB RALYL SCG5 SH3BGR SPOCK1 TSPAN7 TST ZCCHC24 ZPBP
Column: Table1.XLSX-S2_Table-Unnamed_46
Caption: Click here for additional data file

Genes (60): ACTL6B ALDH1A3 ATP1A3 BMPER C12orf56 CCKBR CDH18 CELF5 CHD5 CPLX2 CRYM CYP24A1 DMRT1 DNAAF8 ENTPD3 ENTREP2 ERVMER34-1 FBP2 FETUB FGF9 FRMPD4 GABRA1 GABRG2 GABRG3 GOLM1 GPR12 GPR22 HTR2A ITGAD KCND2 KCNS2 KRT222 LNX1 MORC1 MYT1L NEFL NEFM NEUROD1 NEUROD2 NGEF NRSN1 PAK3 RAB3C RTN4RL1 SCGN SERTM1 SHANK1 SLC17A7 SLC1A6 SLC32A1 SNCB SRRM4 ST8SIA3 SYN2 SYT13 SYTL5 TMEM130 UNC5A VIP ZNF154
Column: Table1.XLSX-S2_Table-Unnamed_47
Caption: Click here for additional data file

Genes (41): ADRB1 AMPH CHGB CREG2 DNM1 FAM110B GABRD GJB6 GPR27 GPR83 GRIA3 HPCAL4 LARGE1 MACROD1 MAGEL2 MAST1 MRAP2 NALF1 NEGR1 NGB NSG2 OLFM1 PCP4 PHYHIP PPFIA4 PPL PVALB RGS7 RIT2 RPRML SCN4B SLC8A2 SNAP25 STMN2 SYP SYT4 TAC1 TAFA1 VSNL1 WIF1 WSCD2
Column: Table1.XLSX-S2_Table-Unnamed_48
Caption: Click here for additional data file

Genes (17): ADCYAP1 AGBL1 ECEL1 FAM133A HOATZ LRFN5 LRRN3 PENK PHOSPHO1 RAET1E RGS17 RGS4 SDS SERPINB2 SERPINI2 SIX3 TNFRSF6B
Column: Table1.XLSX-S2_Table-Unnamed_49
Caption: Click here for additional data file

Genes (66): ADAMTS12 AREG ASIP BGN C5AR1 CCN1 CCN2 CLC CLCF1 COL15A1 COL1A1 COL4A1 COL4A4 COL5A2 COL6A2 CRABP1 CSF3 CTHRC1 CXCL6 DCN DKK2 EGFLAM ENPEP FAP FBLN2 FN1 FNDC1 GPX8 HSPG2 ICAM4 IGFBP2 IGFBP3 IGFBP4 INHBA ITGBL1 KCNK9 KCTD19 KIAA1210 KRT6A LAMB1 LOXL1 LRRC36 LXN MCTP1 MGP MXRA5 NNMT OSR1 PCOLCE PLVAP RGPD1 RIPOR3 S100A12 SERPINE1 SERPINH1 SPR ST6GALNAC5 SULF1 TIMP1 TMPRSS4 TNFAIP6 TNFRSF11B TNFRSF4 TREM1 TWIST1 XIRP1
Column: Table1.XLSX-S2_Table-Unnamed_50
Caption: Click here for additional data file

Genes (41): ADAMDEC1 ALOX15B BIRC7 CCL15 CCR8 CD200R1 CD40LG CLEC4C CLEC4E CXCL13 CYP2S1 CYP4F22 DDX4 DNAJC5B ENDOU EYA2 GJB2 GPNMB GPT2 HTRA4 IL1R2 IL21 IL3RA IL6 IL7R KLRB1 LAMP3 LGALS2 LYZ MTTP NCEH1 PKD2L1 PLA2G2D PLA2G7 RARRES1 RGS1 SLC2A14 STEAP1 TEX14 TSPAN13 ZNF713
Column: Table1.XLSX-S2_Table-Unnamed_51
Caption: Click here for additional data file

Genes (24): ATF5 CDCA3 CDCA4 FAM90A1 FUCA1 GOT2 KIF2C KIFC1 MCOLN2 MOCOS MTFP1 NCAPH POC1A RHEBL1 RPL39L SKA3 SLC25A19 SLC41A2 TCF19 TK1 TP53 TPX2 TRIP13 UBE2C
Column: Table1.XLSX-S2_Table-Unnamed_52
Caption: Click here for additional data file

Genes (27): BRCA2 C12orf75 DLGAP5 E2F5 HOXA5 HOXA6 HOXA7 HSF2BP IL10 IL19 KIAA1755 MCM10 MMP1 MMP10 MYBL2 OIP5 OR51E1 OR51E2 PDGFC PLAGL1 PLK1 RFC3 SETD1A SLC9A7 TEDC2 USF1 WDR76
Column: Table1.XLSX-S2_Table-Unnamed_53
Caption: Click here for additional data file

Genes (35): AEN AIFM1 BACH2 BATF3 BCL2 BMF CCHCR1 CDC45 CDCA8 DCPS DYNC2I2 GMDS GOLGA8A H1-3 H3C3 HILPDA ITGB1BP2 KNTC1 LRRC32 MCM2 NUP210 OSGEP OTUD5 PMM2 PNP POLE2 PRG2 PRKCD SERTAD2 SLC43A3 SLC7A6 SYK TACC3 TAS2R41 ZDHHC23
Column: Table1.XLSX-S2_Table-Unnamed_54
Caption: Click here for additional data file

Genes (47): AURKB BCL11A BUB1B CABYR CDCA2 CDCA7 CDK1 CDKN3 CENPA CENPM CHP2 CKS2 COL16A1 DTL EPOP ESPL1 EXO1 FANCA FILIP1L GALNT14 GMNN GTSF1 H1-5 HOXC4 LMNB1 MYB MYOCD NDC80 NEIL3 ORC1 PBK PDGFRL RASSF6 RCC1 RDM1 RTKN2 SKA1 SLC27A2 SLC35F2 SRMS STYK1 TAF12 TAF4B TTK VRK1 ZPBP2 ZWINT
Column: Table1.XLSX-S2_Table-Unnamed_55
Caption: Click here for additional data file

Genes (48): C7orf57 CAPN14 CD58 CENPI CENPK CEP55 CIP2A DBF4 DCK DEPDC1B DLEU7 E2F7 E2F8 EHMT1 ERCC6L FAM111B GALR2 GGH GRHL1 GRIN3B HELLS HERPUD1 IL12A KBTBD8 KIF11 KIF18A KREMEN2 LRRK2 LYLDT1 NHERF2 NOS1AP NUDCD1 NUF2 ORC6 OSR2 PIGW PMAIP1 RAD51AP1 RBIS RMI2 RRAS2 SHCBP1 SLC23A1 STK38L TTF2 ZNF165 ZNF804A ZSWIM9
Column: Table1.XLSX-S2_Table-Unnamed_56
Caption: Click here for additional data file

Genes (18): CPNE5 FBLN7 KIAA0040 MIF NUDT1 PKIG RAD54L RRP9 RWDD2B SLC43A1 SPAG5 TLR9 TRPM4 TYW3 UBE2S ZFAT ZNF511 ZNF581
Column: Table1.XLSX-S2_Table-Unnamed_57
Caption: Click here for additional data file

Genes (22): ARHGAP17 C1QTNF9 CDH12 DOCK2 ENTPD1 GRAMD1B HPDL INPP5F KCNMB3 LGALS12 MCM5 MPEG1 MRM3 MSX1 NFKBIE OAS1 PCNT PGAP6 RTL3 ST3GAL1 SYCP2L TIPIN
Column: Table1.XLSX-S2_Table-Unnamed_58
Caption: Click here for additional data file

Genes (23): ABCA7 ACCS AFMID ARID5A CD86 CDKN1A CXXC1 FBXO16 HCK MAP4K2 PLEKHO1 PRCC PUS1 RCSD1 SDC4 SLC15A3 SNX29 SPAG4 TMEM38A U2AF1L4 VWCE WASHC1 ZNF324
Column: Table1.XLSX-S2_Table-Unnamed_59
Caption: Click here for additional data file

Genes (10): CD74 DDIT4 HLA-B HLA-DMA HLA-DMB HLA-DRB1 HLA-F HLA-G SLC39A11 TNFRSF1B
Column: Table1.XLSX-S2_Table-Unnamed_60
Caption: Click here for additional data file

Genes (10): CRTC2 ILF2 MRPL12 MYO5C ODC1 PCGF1 PEX6 SPINT2 STOML2 TBC1D8
Column: Table1.XLSX-S2_Table-Unnamed_61
Caption: Click here for additional data file

Genes (25): ARHGAP9 CD27 COTL1 CTSZ DOK3 ELF4 FERMT3 FES IKBKE ITGB7 MYO1H NCF1 NLRC3 RASAL1 RHOBTB2 SH3TC1 SIGLEC10 SLC2A5 SLC2A6 SLC47A1 STAC3 TBC1D10C TMC8 TRAF3IP3 ZAP70
Column: Table1.XLSX-S2_Table-Unnamed_62
Caption: Click here for additional data file

Genes (9): CRIP1 H1-2 H2BC12 ICAM3 MAP4K1 PTPN6 S100A4 TSPAN33 TUBB6
Column: Table1.XLSX-S2_Table-Unnamed_63
Caption: Click here for additional data file

Genes (148): ABCA9 ADAMTS17 ADORA2A AFF3 AICDA ANKRD7 ARG2 ARHGAP15 ASB2 ASF1B ASMT ASPHD2 ATP2A3 AUTS2 BANK1 BBS5 BCAR3 BCAS4 BCL2L10 BEST4 BFSP2 BIK BLK BLNK C3orf52 CARD11 CBLN3 CD19 CD1C CD37 CD40 CD52 CD70 CD79A CD79B CNR1 COCH CXorf65 CYTIP DGKA DHRS9 DMGDH DTX1 DUOXA1 DUSP2 EBF1 ELL3 EML6 EN1 EVC2 FADS3 FAM117A FBP1 FCRL1 FCRL3 FCRLA FZD4 GCHFR GLRX GRAPL GTSF1L HLA-DOB HSBP1L1 ICAM5 IL16 IL17RB IL2RA IL2RB IRAG2 IRF4 ITGAE ITPR1 KATNAL2 KCNA5 KCNN4 KLHL14 KLHL6 KLRF1 LECT2 LRIG3 LRP6 LY75 MAB21L3 MARVELD2 MB MDFIC MEOX2 MICB MILR1 MKRN3 MOB3A MOV10L1 MYO7A MZB1 NFATC1 NFKBID NIBAN3 NR1I2 P2RX5 P2RY8 PASK PAX5 PCDHB1 PDCD1 PDGFD PDLIM1 PIGR PIK3C2B PKHD1L1 PLCG2 PLEKHG7 PNOC POU2F2 PRDM1 PTPN7 RAB11FIP1 RAB15 RASGRP1 RASGRP2 RASGRP3 RHEX RHOH RIPOR2 RNF150 SEL1L3 SEMA4A SFN SLFN11 STAP1 SWAP70 TASL TCL1A TEKT2 TLR10 TMEM154 TMEM156 TNFRSF13B TNFRSF13C TNFRSF17 TPM2 TRAM2 TRANK1 TUFT1 UNC119 VPREB3 ZC3H12D ZNF107 ZNF318
Column: Table1.XLSX-S2_Table-Unnamed_64
Caption: Click here for additional data file

Genes (58): ACOT12 ACRBP ADA ADH1C ARID3B BATF BCL2A1 BCL3 CD180 CD44 CD48 CD72 CD83 CNN2 CRACD CYB5R2 ERAP2 FCRLB FKBP5 FUT8 GPC3 GPR18 GPR183 GPX7 GRK3 HHLA2 IL21R IL2RG IL7 LBH LCK LCP1 LRG1 MGAM MYO18B PARP15 PHF21B PIM2 PLBD1 PLEK PRSS12 QPCT RAB33A RAC2 RASGRP4 RASSF5 SHISAL2A SIM2 SPI1 SPIC STAG3 STAT6 STK17B TIMD4 TNF TNFAIP8 TOR3A VNN2
Column: Table1.XLSX-S2_Table-Unnamed_65
Caption: Click here for additional data file

Genes (25): ADAM8 AIM2 ANKRD33B BTLA CCNE1 DAPP1 ESR2 FAM149A FCRL5 GEN1 GOLGA6L6 INHBB KCNA3 MMP7 MS4A1 PABPC4L PCDH12 PTGFRN RFTN1 RGS13 RUNX3 STON1 THBS2 TXLNB ZNF528
Column: Table1.XLSX-S2_Table-Unnamed_66
Caption: Click here for additional data file

Genes (14): CCDC122 CES1 CETP CYP27B1 GCNT3 HYAL3 LTA MMP9 MSC PDE6G RP1L1 RSPH1 SLC38A11 VNN1
Column: Table1.XLSX-S2_Table-Unnamed_67
Caption: Click here for additional data file

Genes (13): AGER CCND3 DENND1C GRAP2 KCNAB2 LSP1 PRRC2A PTPN18 RASAL3 S1PR4 SLAMF6 SLC37A1 SOCS1
Column: Table1.XLSX-S2_Table-Unnamed_68
Caption: Click here for additional data file

Genes (11): ARHGEF38 ATP6V1C2 CHST2 CLDN3 EPN3 KRT18 LGSN POU2F3 PRDM13 SACK1B SLCO4C1
Column: Table1.XLSX-S2_Table-Unnamed_69
Caption: Click here for additional data file

Genes (11): C6orf132 DLX6 DSC1 EPO ESRP1 ESRP2 HOXC8 NKX2-1 OVOL2 TRIM54 WT1
Column: Table1.XLSX-S2_Table-Unnamed_70
Caption: Click here for additional data file

Genes (73): ABCA8 ACVR1C ADAMTS18 ANKRD65 ANO4 AQP1 ART3 C1orf87 CA10 CA4 CAPN9 CFTR CHRM5 CLCA2 CPNE6 CTNNA3 CX3CR1 CYP4F12 DUOX1 ENHO FAM131C FGF20 FOLH1 FOLR1 FXYD4 FXYD7 GPD1 GPR17 GPRASP3 GREM1 GRM3 JPH3 KCNH1 KCNMB4 KIF5A KLHL4 LDB3 MAGEC3 MEOX1 MLC1 MPP2 NECAB1 NPY2R NTM NTSR2 NXPH3 OLFM4 OPALIN OTOS PKDREJ PLXNB3 POU3F3 REPS2 RYR3 SFTPD SGK2 SH3TC2 SLC13A3 SLC26A9 SLC5A11 SLCO2A1 SP5 SPAG17 SPMIP6 TLL2 TMCC3 TMEM125 TMEM139 TMEM151A TP53TG5 TREML1 USH1C ZNF536
Column: Table1.XLSX-S2_Table-Unnamed_71
Caption: Click here for additional data file

Genes (251): AASS ACTN2 AGPAT4 AK5 AKR1C3 ALCAM ALDH2 ALDOC AMOTL2 ANK2 ANKRD29 APOC2 APOD APP AQP11 ARHGAP21 ARHGAP39 ARMC3 ARRDC4 ASPHD1 ATP8A1 ATP9A AXL B3GALT2 BACE1 BAMBI BCAR1 BOK C1orf54 C20orf96 C2CD4A C9orf57 CA2 CACNA2D1 CAMK2N1 CAMK4 CAPN3 CCDC42 CCDC85A CCDC9B CCL22 CCL28 CDC14B CDC42BPB CDC42EP2 CDKN1C CDR2L CLDND1 CLIP4 CLMN CLTCL1 CMTM8 CNP CNRIP1 CPEB1 CPS1 CRISPLD1 CRYL1 CSF1R CSRP1 CSRP2 CST1 CTH CTSO CTTNBP2 CUEDC1 CXADR CYP27A1 CYP2J2 DAAM2 DBNDD2 DIP2C DLG2 DNAAF9 DOCK4 DOCK7 DPYSL2 DPYSL3 DPYSL5 DSCAML1 EFS EHD3 EML1 ENPP2 EPB41L2 EPB41L3 F13A1 F3 FAM110C FAM162B FAM163A FCGR3A FCN3 FERMT2 FIS1 FMNL2 FNDC4 FOLR2 FOXA3 FRMD5 FSCN1 FTH1 FYN GAL3ST4 GASK1B GCGR GH1 GNAI1 GNMT GPIHBP1 GPR143 GRHL3 GSTM1 GSTM2 H2AC16 H2BC3 HES6 HESX1 HLF HSPA2 HTRA1 IL33 IP6K3 ITGAX KBTBD11 KCNH8 KIF1A KIF5C KLF5 KLHL32 LDLRAP1 LPAR6 LPL LRP2 LRP2BP LRRC39 LSR LST1 MAMDC2 MARCKSL1 MBOAT2 MEST MIX23 MS4A15 MT1E MT1F MT1G MT1H MT1M MYH7B MYO6 NALCN NDRG1 NECTIN4 NEURL3 NGFR NPB NQO1 NR2E1 ODAD4 OSBPL1A OSGIN1 PABPC5 PAQR6 PCDHA1 PFN2 PHOX2B PIK3C2G PIR PKP4 PLA2G4C PLEKHA1 PLEKHH1 PLXDC2 PMFBP1 PON2 PPM1J PPP1R14A PRAM1 PRPH PRRG1 PRTFDC1 PSRC1 PTGDS PTPN13 PTPRH PYGL QKI QPRT RAB40B RAPGEF5 RARRES2 RCAN2 REEP6 RGL1 RHCG RHOBTB1 RHOU ROGDI S100A16 SALL1 SCD SELENOW SERINC5 SERPINI1 SHROOM4 SLAIN1 SLC12A8 SLC18A1 SLC30A3 SLC44A1 SLC48A1 SLC6A1 SLC6A15 SLCO2B1 SORT1 SOX8 SPART SPP1 SRCIN1 SVIP SYMPK TBC1D12 TBC1D8B TCHH TCL1B TIAM1 TLCD5 TM6SF1 TMC7 TMEM163 TMEM17 TMEM98 TMOD2 TMPRSS5 TOGARAM2 TP53INP2 TPRN TRIM2 TSPAN11 TTLL7 TUBA1A UGT8 USP54 WASF3 WDR64 ZDHHC11 ZDHHC9 ZNF177 ZNF404 ZNF415
Column: Table1.XLSX-S2_Table-Unnamed_72
Caption: Click here for additional data file

Genes (38): AKAP19 AMPD1 ARHGAP22 ARSI B3GAT1 BARX1 BEST1 BHLHE41 CHN2 CHST6 CILP2 CLIP2 CXCL14 DOCK5 EDN2 ESM1 HOXC6 ITM2A KCNJ10 LPAR1 LRRC4C MPO NACA2 PADI2 PAQR8 PLCH2 PPP2R2B RASGEF1A RBP7 RETREG1 SLC6A12 TLR7 TMEM100 TMEM144 TNFSF15 VWA5A ZBTB7C ZMYND15
Column: Table1.XLSX-S2_Table-Unnamed_73
Caption: Click here for additional data file

Genes (26): ATP1B1 AVPR1B BBS10 CST6 EPS8 ETFRF1 FNDC11 FOXD4 GPR87 H2BC13 H4C9 HEG1 IFIT1 IFNB1 JSRP1 LRP11 MPP4 PPP1R14D PRSS35 RGS18 RNF11 SERINC1 SPARCL1 TCEAL4 TUBB2A UBQLNL
Column: Table1.XLSX-S2_Table-Unnamed_74
Caption: Click here for additional data file

Genes (36): ABCG1 ACVR1 ADAM9 ANXA4 C11orf96 CD302 CYBRD1 CYFIP1 DHRS3 EVI2A F2 FOS FOSB GCA GIMAP2 GNB4 IFIT2 IFIT5 IL11 IRF2BPL ITGAV ITM2B JUN KAT2B KCTD12 LACC1 LACTB2 LAMP2 LIPA LY96 LYST RAB31 RUFY3 TIMP2 UPK1A ZNF302
Column: Table1.XLSX-S2_Table-Unnamed_75
Caption: Click here for additional data file

Genes (29): ABCA13 ADAMTS16 ARHGAP42 CCDC102B CCL21 CCNE2 CELA1 COLEC10 CPOX DPY19L3 GCM1 IL26 IL27 IL36R LYPLAL1 MTMR6 NEK7 OTP POLI PROC RAI14 SCEL SGMS1 SLC10A1 TAF13 TAS2R50 TMEM170B TMPRSS12 ZNF559
Column: Table1.XLSX-S2_Table-Unnamed_76
Caption: Click here for additional data file

Genes (13): BEX2 BEX4 CNN3 CPE ELOVL4 FXYD1 GJA1 GPR34 MRC1 NELL2 PLA2G4A SFRP4 WLS
Column: Table1.XLSX-S2_Table-Unnamed_77
Caption: Click here for additional data file

Genes (36): ANKRD6 ARMCX1 C5orf47 CA3 CCDC24 CHN1 DACT1 DNAAF11 EDNRB EPDR1 GPBAR1 GPR146 HBA1 HBB HBD HEATR4 ID1 ID3 IL17B LRRC19 MANSC1 NAP1L2 NAP1L3 NT5M PLK2 PRAF2 RTN1 S1PR1 SLC16A14 SLC2A10 SPRED1 SPRY2 SYCE2 TMEM158 TPST1 ZNF284
Column: Table1.XLSX-S2_Table-Unnamed_78
Caption: Click here for additional data file

Genes (43): ACSBG2 ANKRD13B APOBEC3G CCL3 CCL4 CD38 CD3D CD3E CD3G CD8A CLEC2B CPA6 CTSW CXCL10 CXCL9 DECR2 DTHD1 EOMES EPSTI1 FASLG GPR171 GZMA GZMK HLA-DQB2 IFNG IL32 ITK LAIR2 NKG7 PEG10 PRF1 PSTPIP2 RGL4 SIRPG SNX10 STAT1 STAT4 TC2N TNFSF4 TRAT1 UBASH3A VCAM1 ZNF80
Column: Table1.XLSX-S2_Table-Unnamed_79
Caption: Click here for additional data file

Genes (36): ADAP2 ALOX5 ANKRD18B C1QA C1QB C1QC C3AR1 CHI3L1 CHI3L2 CHRNA1 CP CREG1 DYSF ETV7 FGR GALNT11 GBP3 GIMAP4 GIMAP6 GPX3 IFIT3 LGALS9 PIK3R5 PLA1A PLA2G2A PLAAT4 RTP4 SAMHD1 SLC31A2 SOD2 SPOCD1 SYDE2 TLR2 TSPO VAMP5 VSIG4
Column: Table1.XLSX-S2_Table-Unnamed_80
Caption: Click here for additional data file

Genes (9): CLEC4A DTX3L ISG15 LAP3 LGMN MGAT4A MX1 PROS1 RGS2
Column: Table1.XLSX-S2_Table-Unnamed_81
Caption: Click here for additional data file

Genes (10): CD163 DSE FAM20A LILRB1 NRN1 NUPR1 PARVG SERPINF1 SERPING1 SYCE1
Column: Table1.XLSX-S2_Table-Unnamed_82
Caption: Click here for additional data file

Genes (17): AIF1 C1orf162 C9 EMP3 FAR2 FBXO6 GFPT2 IFITM1 IGFLR1 IRF7 MGLL NINJ1 PLS1 SELENOM TNFSF13 TYROBP VAT1
Column: Table1.XLSX-S2_Table-Unnamed_83
Caption: Click here for additional data file

Genes (36): ADA2 AOAH APOE BIN1 CCL2 CD14 CFD CPVL CXCL12 DPEP2 DPYS FCER1G FCGRT FPR1 GLIPR2 GLUL HAMP HLA-DRA HMOX1 HSPA6 IFI27 ITGB2 JAKMIP1 LAIR1 LGALS3BP LY6E MYOF PLA2G1B PLTP PREX1 PSAP RADX RASSF4 SGK1 TLR1 TMEM176A
Column: Table1.XLSX-S2_Table-Unnamed_84
Caption: Click here for additional data file

Genes (10): CEBPD CPM FCGR3B FCHO2 FYB1 MAFB MS4A4A MS4A6A MS4A7 SLC7A7
Column: Table1.XLSX-S2_Table-Unnamed_85
Caption: Click here for additional data file

Genes (16): ANKRD22 APOL1 CCL8 CD2 CD247 CD7 DUSP4 GBP4 GBP5 GIMAP7 GNLY LAG3 LILRB2 LY9 SIRPB2 SKAP1
Column: Table1.XLSX-S2_Table-Unnamed_86
Caption: Click here for additional data file

Genes (13): APOL6 CD226 CD68 CELF2 ECHDC2 GIMAP1 HSD11B2 IGSF6 LRRC25 RAB32 TLR8 TNFSF12 TNFSF13B
Column: Table1.XLSX-S2_Table-Unnamed_87
Caption: Click here for additional data file

Genes (18): ACP2 APOC1 BST1 C1R C1S CAPG CCRL2 CSTA CTSS EFEMP1 IFI30 IL18 LGALS1 MGMT NR1H3 RNF144B SQOR TGFBI
Column: Table1.XLSX-S2_Table-Unnamed_88
Caption: Click here for additional data file

Genes (31): BCHE CDH2 DNM3 DOCK3 EDIL3 FAM131B FAM50B FBXO32 FCGBP FGF13 GABRB1 GPRC5B HOXB4 HOXB7 JAM3 LIMCH1 LMTK1 METRN MYLK NFASC PLEKHB1 PREX2 PRSS16 RASGRF2 RND2 ROM1 RPS6KA2 SLC22A17 SSPN TNIK XKRX
Column: Table1.XLSX-S2_Table-Unnamed_89
Caption: Click here for additional data file

Genes (35): ALPK2 ANXA3 AZGP1 BMPR1B BRSK2 CAMK1D CAMP CCR4 CDKL2 CLDN9 CNTD1 CTXN1 DBNDD1 ERBB4 GPR137C HIGD1B IL40 JPH1 KCNK1 KIAA0408 LMO3 LONRF2 MAGI1 MYRIP NLRP7 PCYT1B PODXL2 PPP1R9A RASL10B SPATA4 SPTBN2 SRSF12 WDR17 WIPF3 ZNF239
Column: Table1.XLSX-S2_Table-Unnamed_90
Caption: Click here for additional data file

Genes (30): ANGPT4 CAP2 CLGN CPA5 CSRNP3 DOK6 FBLN5 FBN3 GALNT17 GLRB GRB14 HPSE2 IGFBPL1 LRRIQ1 MAOA MPPED2 PLCB1 PLCB4 PPFIA3 RNF182 RPRM SEMA5B SH2D4A SRRM3 ST6GAL2 TRHDE VENTX WNT7B ZDHHC15 ZSCAN1
Column: Table1.XLSX-S2_Table-Unnamed_91
Caption: Click here for additional data file

Genes (12): ADRA1A ALDH1L1 C4BPA C7 CA8 CACNA1B GRIA1 ITIH2 METTL27 NMNAT2 SEZ6 SLC3A1
Column: Table1.XLSX-S2_Table-Unnamed_92
Caption: Click here for additional data file

Genes (14): CRYM ENTREP2 GABRA1 GABRG3 KCND2 NEFM NEUROD2 RTN4RL1 SCGN SLC17A7 SLC32A1 SNCB SRRM4 VIP
Column: Table1.XLSX-S2_Table-Unnamed_93
Caption: Click here for additional data file

Genes (12): ACTL6B ATP1A3 BMPER ERVMER34-1 FGF9 FRMPD4 GPR22 NEUROD1 RAB3C SHANK1 SLC1A6 TMEM130
Column: Table1.XLSX-S2_Table-Unnamed_94
Caption: Click here for additional data file

Genes (20): CCKBR CELF5 CHD5 CPLX2 CYP24A1 DMRT1 GABRG2 GOLM1 GPR12 ITGAD MORC1 MYT1L NEFL NGEF SERTM1 ST8SIA3 SYN2 SYT13 SYTL5 UNC5A
Column: Table1.XLSX-S2_Table-Unnamed_95
Caption: Click here for additional data file

Genes (9): C12orf56 CDH18 ENTPD3 HTR2A KCNS2 KRT222 LNX1 NRSN1 PAK3
Column: Table1.XLSX-S2_Table-Unnamed_96
Caption: Click here for additional data file

Genes (9): ADRB1 CREG2 FAM110B GPR27 GRIA3 LARGE1 NALF1 NEGR1 TAFA1
Column: Table1.XLSX-S2_Table-Unnamed_97
Caption: Click here for additional data file

Genes (13): CHGB GJB6 MRAP2 PCP4 PHYHIP RPRML SCN4B SNAP25 STMN2 SYT4 TAC1 VSNL1 WIF1
Column: Table1.XLSX-S2_Table-Unnamed_98
Caption: Click here for additional data file

Genes (17): AMPH DNM1 GABRD GPR83 HPCAL4 MAST1 NGB NSG2 OLFM1 PPFIA4 PPL PVALB RGS7 RIT2 SLC8A2 SYP WSCD2
Column: Table1.XLSX-S2_Table-Unnamed_99
Caption: Click here for additional data file

Genes (43): ADAMTS12 AREG BGN COL15A1 COL1A1 COL4A1 COL4A4 COL5A2 COL6A2 CSF3 CTHRC1 CXCL6 DCN EGFLAM FAP FBLN2 FN1 FNDC1 GPX8 HSPG2 ICAM4 IGFBP2 IGFBP4 INHBA ITGBL1 KRT6A LAMB1 LOXL1 LXN MCTP1 MGP MXRA5 OSR1 PCOLCE S100A12 SERPINH1 SPR SULF1 TIMP1 TNFAIP6 TNFRSF4 TWIST1 XIRP1
Column: Table1.XLSX-S2_Table-Unnamed_100
Caption: Click here for additional data file

Genes (12): C5AR1 CCN1 CCN2 CD163L1 CLCF1 IGFBP3 NNMT PLVAP SERPINE1 TMPRSS4 TNFRSF11B TREM1
Column: Table1.XLSX-S2_Table-Unnamed_101
Caption: Click here for additional data file

Paper: PMC9428130 (part 2 of 3)
